Paper: PMC8809910
Source: Rummagene, which extracts columns of genes from supplementary tables. Genes are given as human symbols even where the study used another organism, and not in the table's order.

Column: KBIE_12_1999553.nxml--Genes
Caption: levels of genes were calculated by 2−ΔΔCT method. The primer sequences were showed in **Table 1**  The primer sequences used for qRT-PCRBCL6CD44HMOX1IL4RITGA5SOCS3
Genes (6): BCL6, CD44, HMOX1, IL4R, ITGA5, SOCS3
